Source: Rummagene, which extracts columns of genes from supplementary tables. Genes are given as human symbols even where the study used another organism, and not in the table's order.

Genes (29): BRAF BRD4 COL5A1 CRLF2 EP300 EPHB1 ERCC4 ERG ERRFI1 FAT2 FGFR4 GRIN2A KRAS LRP1B MAP2K4 NTRK1 PIK3CA POLE PTPRD RECQL4 RNF43 SMAD2 TP63 TSC1 TYR U2AF1 XRCC1 YY1AP1 ZFHX3
Column: Table_1.xlsx-Sheet1-Gene_Biomarker
Caption: of all gene mutations were less than 5% and close to each other ( **Supplementary Table 1**)  Click here for additional data file

Paper: PMC8600068
